Paper: PMC6796430 (part 2 of 3)
Gene lists read by software from the paper's tables and supplementary files (Rummagene). Names were converted to human gene symbols, whatever the organism studied; row order is not kept.

Column: 12885_2019_6217_MOESM4_ESM.xlsx-RNAseq_A549STATvsA549Luc_DEG-Gene_name; 12885_2019_6217_MOESM4_ESM.xlsx-RNAseq_A549STATvsA549Luc_DEG-Gene_name_1
Genes (940): IL4R, NCAPG2, BLVRB, CDK6, ZNF467, SFMBT2, CDH1, RFC3, CDCP1, CACNA1H, FAT1, RELB, IDUA, LMCD1, SPX, UTP20, STARD7, RBP4, PC, WWC3, CCPG1, COL16A1, CKAP5, KLF10, TLCD1, IL6, PLOD2, CIP2A, LIPH, MCM5, CTSA, NECTIN2, ROBO1, PROS1, ST3GAL5, DSG2, CP, IL1R1, RASEF, EBNA1BP2, WEE1, GLP2R, EREG, PCSK9, JUN, SKA3, IL18, DOK4, TRIM31, TOM1, IL15, SMC2, HID1, QPCT, BUB1, CDK12, PTK2B, ICE1, PLIN2, TST, IGFBP4, P4HA3, HSP90B1, GPR108, TNFAIP3, EPS8, G0S2, TUBB4B, PDLIM5, INHBB, RBM14, TRNP1, LMNB2, SLC46A3, JUP, DPYSL5, NCAPH, MVP, TAPBP, SACS, TK1, COL1A2, MLPH, AQP3, ECE1, BBLN, TMEM132A, MYEOV, ADAM15, TASOR2, ABLIM1, TPBG, FANCG, MCM3, CRIP2, S100P, WDHD1, ARHGEF10L, RFK, PGGHG, MAFK, PSAT1, RAB3B, CORO1B, DEPDC1B, WDR5, SPEN, CHST15, ARRDC3, BRI3, MAD2L1, CLSTN3, CEACAM1, LXN, DPYSL4, UBE2S, COL18A1, ITM2B, SDF2L1, IGFBP1, ABCA7, DCBLD1, NF2, LAMA3, HCN2, ERBB3, SELENBP1, SLC45A4, CPD, CTSB, CA11, ITGA5, AKR1C2, PDLIM1, SMPD1, C1RL, OSBPL9, CCL2, RND1, TTC39A, KLHL15, SCP2, ZFR, SEMA4B, MAPKAPK2, STEAP1, SORT1, NCOA7, C4BPA, GSAP, KYNU, CNTNAP3B, AMOTL2, GEMIN4, HGD, DNAJC22, TMPO, ATP2A3, TPCN1, GLI2, HJURP, POLR3G, FGB, AGTRAP, DDR1, TESC, DDX21, RTN4RL2, PDZD8, ZC3H12A, DICER1, FOSL1, GDAP1, GCNT3, CLMN, ZCRB1, CD14, A4GALT, CXCL8, RAD51C, TSC22D4, CXCL2, PLPP2, HKDC1, CSE1L, KIF4A, CDC25A, SNRNP25, SLC16A4, TBX3, CLDN2, UNG, LTB, CEBPD, SKP2, TFAP2C, TM4SF4, ID2, CCDC88B, DDIAS, FGG, AKR1C1, AGPAT2, GALC, UHRF1, PLCXD2, FN1, LGALS3BP, TUBB, PFKFB3, BAMBI, HIPK3, RBM47, KIF18A, LMNB1, TEAD1, P3H3, RCC2, PTPRU, SMC4, FANCI, TGOLN2, TRIB3, KIF22, NAMPT, HLA-A, GLRX, FAM234A, STT3B, AEN, GFPT2, TGS1, SMARCD1, NOL6, FGL1, PPME1, CACYBP, RPS4Y1, LGALS1, RHOV, MYO15B, CFD, MDN1, CKB, IPO5, FYB1, ERMP1, SULT1C2, CENPF, CDC42EP3, NFKBIA, CXCL1, PRR11, ASAP1, DDX3Y, NR1H3, GINS4, COA7, ARHGEF16, LTBP3, ANXA13, ICAM1, CKAP2, EGLN1, SMOX, AMIGO2, TMEM59, CSF3, XPO1, CAV1, THRA, IFITM2, ABCC3, RFC5, CREBL2, FNDC3A, GAL3ST1, MIS18BP1, CRY1, SUCLG2, AKAP11, AKR1B15, ARSL, LBP, SLC40A1, DNAJC12, TMEM156, STMN3, CTSF, TC2N, TGM2, C3, CTSD, DUSP5, KNL1, NEU1, PRKDC, DEPDC1, SREBF1, GSDMD, MEPCE, ARHGAP11A, TNS2, PLA2G4A, PURB, LLGL2, CD99L2, KIF23, LENG8, BCL6, SREBF2, SYNM, CRELD2, KRT19, FBN2, LGR4, CHP1, KCNMA1, MIS18A, LRP10, NFKBIZ, PLAUR, EML2, TP53I3, GOLM1, DHCR24, ATP1B1, SLC51B, CSF1, PTPN14, TNRC6A, VEGFC, RCC1, AGR2, MFGE8, ACSL4, MYOF, DHX9, SMURF2, FCGRT, ST3GAL1, CYBA, ITIH2, FAM177A1, EBF4, BUB1B, C2CD3, SERINC2, CFH, PTGES, DMTN, AP1M2, ARHGEF28, AURKB, DKK3, KCTD1, WTIP, CD46, SEZ6L2, SLC12A2, UCP2, KAT6A, HSPA2, CYFIP2, ADGRG1, NUCB1, DHX33, POLE, MCM2, USH1C, HIPK2, ABCG1, SLC67A1, GDF15, SLC2A3, NT5E, RRS1, SLC12A7, CNTN1, CENPK, ASS1, ERLEC1, HYOU1, VWA1, SERPINB1, GIPR, PEG10, SAMD11, SQOR, MKI67, POLR1A, HDAC5, EZH2, TRIP13, DTL, SLC16A3, TP53I11, NPTX1, SH3PXD2A, CDCA7, SPDEF, MYDGF, COL1A1, NOXA1, POLR1E, NUP188, C1QTNF6, EEF1D, CD38, NEDD4, TIMP1, ATAD2, HSPA4L, C1QTNF1, CREG1, MCM10, CACNG6, CDH17, CPLX2, CDC42EP1, MIA2, CDC20, EPS8L3, RHCG, MYRF, LOXL2, VPS18, SCARA5, LRP5, B2M, LMF1, SLC16A1, BDNF, FDXR, SERTAD1, MPST, AGPS, PTPN12, GRN, MAGT1, BLVRA, MAP3K8, FADS1, TSC22D1, CYSTM1, GRAMD1B, ZFP36, STAMBPL1, CCNE1, PXDN, LTBR, STIL, CLSPN, PLEKHH3, ERCC6L, PLAU, PADI2, SERPINE2, RAB37, HAPLN3, BDKRB2, GPX2, MFSD2A, MUC5AC, APLP1, ACSL1, PFAS, BRIP1, CACNA1D, DHRS3, SIRT2, XRCC2, JUNB, GPRIN3, CASP2, LCN2, IQGAP2, TRMT6, TRAPPC6A, CLIP2, SOX2, AMBP, GABARAPL1, SLC23A2, MYO18A, SSH3, DUSP16, PODXL2, HNF4A, ZNF703, HEXB, PRR15, ASAH1, NCAPG, RRM2, CD99, STARD10, C5, RPL22L1, FOS, PTPN6, BCL3, CXCL5, CEACAM6, MMD, GASK1B, TTC39B, IRF2BP2, SEMA3B, LMTK3, XBP1, PLEC, TFPI, LIF, SRC, PDZK1IP1, MUC5B, TOP2A, SCARB2, BTG1, ANXA3, CYP1A1, CHGB, NUP153, NR0B1, MCM7, DNAJC3, TNFSF15, HFE, ERN1, IGF2R, RAB26, CDCA8, JUND, CCND1, SLC7A7, GCLC, FXYD5, PERP, CDCA2, ACOX2, PTGS2, SPP1, RNF43, CXXC5, EPB41L2, ALDH2, B3GNT3, PPM1D, FABP5, DNAJC9, IL32, HERPUD1, CXCL3, SORD, CTSS, GINS1, E2F7, MSH2, PDIA3, FRMD6, BMP1, IER3, NCAPD3, MEGF8, IFNAR1, FURIN, SPDL1, KIF20A, DOCK10, DAP, THBS1, THSD4, SLPI, KPNA2, MGST1, HELLS, ARL6IP5, POLR2A, ATF6, ENO2, ABTB3, PKDCC, BIRC3, SMOC1, CCDC85B, CEP78, KIF18B, FIBCD1, LAMB3, RIF1, SIRPA, CTSC, KIFC2, POLQ, TNPO1, UAP1L1, KCNK3, F11R, TCIRG1, ANXA4, ARHGAP26, INCENP, TACC2, WDR62, DCAF15, COL3A1, STC1, SPARC, CDC6, RPA1, KIF11, PPTC7, FAM241A, PLEKHH2, CD63, TSPAN15, ZWILCH, RFWD3, RABEPK, BMP6, GTF3C6, CD55, GPCPD1, GGT1, NUP205, FIGNL1, FCGBP, PAM, TENM3, CALCOCO1, SFPQ, PLPP1, MGLL, CES1, BTG2, MSH6, SOAT1, PLXNB1, MGME1, IRAK2, KIF20B, PKIB, PLEKHA6, SYP, SLC39A8, PLK4, HEATR6, MELK, CD44, C1R, COL4A5, GAA, CDK2AP2, RIPK2, CENPE, CDCA3, HMOX1, ZNF217, RAP1GAP, GTF3C4, CIT, NHERF2, TF, SLFN5, TNFAIP2, POLD1, IFI35, PKMYT1, FMNL1, BLM, HMGA2, PRODH2, PNRC1, NAGLU, ODC1, ITGA2, CTSL, MARCKS, TP53INP1, APOH, FOSB, FA2H, DMKN, LRP11, DCDC2, GINS2, PON3, AHNAK, SACK1D, DLGAP5, CHPF, EFNA1, TNIP1, LGSN, ANLN, MAP3K12, RHOBTB1, SERINC5, ARRB2, BMPR2, HIF1A, PCSK6, PLD1, SPINT2, PTP4A3, CYB5A, KIF12, RBCK1, TMEM37, SAT1, FBLIM1, GLB1, CAMK2N1, EPDR1, RTL10, LIG1, SLC5A6, RACGAP1, STC2, NASP, PCDH9, MANSC1, EXO1, MYBL1, RALBP1, SMPD4, ALYREF, CPT1C, TSKU, ORC1, SYNE1, BYSL, RSPO3, CTPS1, LAMB2, ACSF2, AHCTF1, SLC2A6, SCN1B, SOD2, RAB3D, RAB31, GNG11, EGR1, FGA, GPX4, CSGALNACT1, MED20, CTSZ, ALB, RARRES1, MMP7, CDCA5, VEZT, INA, INSL4, PON2, CAVIN1, SOWAHC, MICAL2, ATP9A, IFNGR1, CEBPB, NCAPD2, LPAR1, GRAMD1A, WSB2, LHFPL2, PLAGL2, MCM4, GEMIN5, SMIM14, TUB, IGFBP3, ASTN2, TRIM28, OSGIN2, SFRP1, TPX2, SLC16A2, ANKRD33B, TOB1, DHFR, MDM2, ITPR3, ARSA, RBM12, ETV4, HHIPL2, MR1, SULT2B1, UTP4, PBK, KIF14, CCNB1, SPTSSA, NTS, HMGCL, SLC5A3, DNASE2, NUP93, SGO2, NPHS1, AKR1B1, KIF2C, UBASH3B, CORO2A, C11orf68, OSMR, PLD5, ATL2, SPAG5, RAP1GAP2, RPH3AL, CDA, SFN, RBFOX3, MRC2, CCL20, FKBP10, AXL, KIFC1, TAF15, EEF1A2, AURKA, BICDL1, TICRR, PUS7, COX17, STEAP2, ZNF574, AGFG2, VGF, DBF4B, MAP3K14, GPRC5C, TNS1, AKR1C3, DUSP14, TLE4, CA12, E2F1, CCNA2, SERPINA6, H2AX, G3BP1, BCL2L12, TJP3, DNAJB4, JRK, ESPL1, TUBA1B, UBALD2, LSR, APOE, PAPSS2, SCAMP5, RUSC2, LAMA5, FMN2, POLA1, CYP4F3, ASF1B, EPHX1, CCDC68, NOTCH3, C1S, CAPG, ITGB4, CENPO, ELF3, DSP, SMARCD3, SNAP25, RPIA, KLF13, POLR1B, ARHGAP18, CDCA4, SINHCAF, SEL1L3, SSR2, C6orf141, TSPAN13, SLC22A3, SCD, GLUL, IFITM3, TUBB6, FADS2, UBE2C, OPTN, FOXM1, CHD3, TPP1, BHLHE40, STRA6, ANKZF1, SLC29A4, RAB27B, RMI2, HSD17B14, UBB, RDH10, AHCYL2, NUP58, HTRA1, FLRT3, ADAMTS10, NCS1, EFCAB14, GREM1, GHDC, B4GALT1, NR4A1, MCM8, TM4SF20, ST8SIA4, HR, SAT2, UNC5D, FGFR4, PBXIP1, SH3TC1, MTUS1, PPAT, PPFIBP2, IQSEC2, TIPARP, DNMT1, WDR43, FAM20C, NUCB2, GPRC5A, ELL2, NTN4, SCPEP1, TENT4A, ORC6

Column: 12885_2019_6217_MOESM5_ESM.xlsx-AshG9avsAshLuc_DEG-Gene_id
Caption: Because the expression of both G9a and HER3 decreased following treatment with BBI608 and YM1**5**  Additional file 5: Table S5. Differential genes in the A549shG9a cells analyzed by RNAseq. (XLSX 113 kb)
Genes (828): RARRES1, ERMP1, HHEX, INSL4, ZNF518A, ARFGEF2, ETS2, PAXX, THSD4, TFCP2L1, CLU, MAP3K9, TUBB4B, VAV3, ICAM1, EIF6, PBX1, BCAR3, RRAD, COL5A1, ZNRF3, CXCL5, RAC3, DSTN, HPCAL1, PPP1R9A, PDE4B, AMOTL1, PTP4A3, NF1, C5, NKX2-5, LPIN2, SELENOM, TMEM37, NOSIP, RAP1GAP2, RICTOR, ISYNA1, PDLIM7, CFH, NBEA, EPS8L3, GLIPR2, PAN2, ACTN4, TJP3, FGG, HNF4A, MTHFD1L, FKBP5, C4BPA, SPG11, TGFB1I1, CNOT1, THOC6, SOCS6, TM4SF20, ATE1, NHERF2, AKR1C2, CIB1, TPM2, RHOB, SESTD1, ABCG1, ABCC4, TNFRSF12A, PPP1R14B, RIMKLB, JMJD1C, DGKA, PDLIM5, ANXA4, SH3KBP1, CACNG6, EFNA1, CDH2, PLOD2, EVA1C, SHANK2, UBALD1, GPD2, CAV2, PAPSS2, RPL36, LBH, VGLL4, MYBL1, FZD2, ERO1B, EML4, RUNX3, PLK2, GALNT2, DNAJB4, ABCC3, PTPRM, SELENBP1, SH3BGRL3, FHL2, SLC39A8, AFAP1, SERPINB1, DDX21, ERBB3, TM4SF18, ABCA7, USH1C, SYNE2, UNC13A, ABCG2, GLS, FSTL1, PFN1, CAVIN3, ALPK2, LIMD1, MAP3K20, CUX1, PLCH1, THOC2, CYP4F3, ST6GAL2, PKDCC, STARD4, NET1, C1RL, SLC35E2B, BICC1, NPHS1, VGF, SLC16A6, FNDC3B, DPYSL4, DPP8, ADAM19, LCN2, STC2, PLIN2, PACSIN2, RPL22L1, DHRS3, BMP6, STEAP1, TRUB1, AGR2, DENND4C, NCS1, GLRX5, PON2, MBP, MFGE8, HR, TP63, SELENOW, NT5C2, AHNAK, RPS4Y1, ABLIM1, MIIP, CP, THSD7A, SLK, FCGBP, CPA4, ZNF770, CAVIN1, LRRK2, ZYX, TSKU, S100A11, TMEM106B, THBD, CDH1, LRP5, ZNF532, TGFBI, RNF145, PACSIN3, NPC2, ASS1, SMAD7, TC2N, DKK1, GNAI1, RASEF, SLC23A2, RAB31, SLC2A1, B4GALT5, EYA4, MYL6, WTIP, DCDC2, PCSK9, FAM107B, NOVA1, TNFAIP3, HSPA1B, SDC1, MFSD6, PHKA2, DSP, CPEB4, BDP1, OGFR, CYP3A5, LXN, GRAMD1B, ARRB1, TSPAN2, ANPEP, CXCL8, RASSF9, GLI1, FIBP, PARD3, MARCHF4, MUS81, DAPK1, ABLIM3, GSTO1, PPP1R3C, IBTK, KCNJ16, S100A10, FSTL4, SPOCD1, NR5A2, EEF1A2, HRAS, TUBB, MMP7, MAP4K3, LMO7, KRT81, PON3, ATF3, RDH10, TMEM156, PPME1, ALDH1B1, NOSTRIN, KMT2E, GULP1, TBC1D8, SEC24C, SLPI, EPS8L2, DHRS2, FGL1, RAB3D, PCDH9, NDUFAF8, NDUFB9, CHGB, ANGPTL4, DOCK10, PLS1, PEG10, VIM, RBP4, ST8SIA4, KLF13, NCR3LG1, GLIS3, SCRIB, ANKEF1, RBFOX3, SDSL, NAB1, GCLC, PDGFD, ACSL1, P4HA3, SULT2B1, MMP2, CORO1C, PLSCR1, MTUS1, SERPINA6, TUBB2A, TPM4, TM2D2, ITGB3, PKMYT1, SLFN5, CD70, IKBKE, SNTB1, DNAJC22, PCSK1N, CLDN2, PCED1B, MAST4, BDKRB2, RHPN2, GLRX, COL6A1, B3GNT3, AKR1B15, NAA10, IRF2BP2, TUFT1, FADS1, NFAT5, DENND5B, KIF13B, RTL8C, PLD1, ATP5F1D, SPOCK1, JPT1, AHR, GPRIN3, BKGD, FADS3, LIMS2, CPS1, RPL28, ZNF507, TMC5, CDA, DMXL2, ANXA8L1, SPTSSA, SCD, ETV4, KLHL5, SOX2, LGR4, CPD, HAPLN3, CDC42EP3, MEGF9, SPEG, FLNA, TNS3, GLUL, PTMS, RAB37, CPEB2, SERPINE1, DHCR24, BMPR1B, DUSP1, IL11, ECT2, CD82, FBLIM1, EXOC6, MMP24, NCOA3, CCDC80, KLF2, SFN, SLC22A23, EHF, RBL2, IL6ST, ARHGAP26, APOH, ESAM, MTRR, MPDZ, UBB, DUSP4, KLF5, PDE8A, CBX5, TMTC2, GABRB3, EXT1, RHOBTB1, FOSB, DRD1, BCL9L, CCDC85B, GLIPR1, DCBLD2, PALLD, TLN1, ITGB1BP1, TRMT1, ASH1L, CXCL3, TIMP2, SLC7A2, DRAP1, EHD1, LMTK2, H1-0, DOCK4, HBEGF, CTSS, LOXL2, ERN1, PEA15, MBTPS2, XBP1, SUCLG2, TNC, TUBA1A, CNTN1, DUSP14, NPDC1, VASP, WDR72, LPGAT1, CTPS1, PPP1R18, ZMIZ1, TSPAN18, RAP1GAP, CFL1, CNTNAP3B, ARSI, CENPT, ZC3H12A, FDXR, SLC12A2, CLMN, PDZD8, C1S, TTC39B, MGAT5B, CERS5, CD274, CD38, TMEM144, FA2H, TRNP1, PLA2G4A, ERCC2, CEACAM6, ATP6V0E1, GPX2, SNAP25, PRKAR1B, MCAM, DDIT4, CFD, DAPK3, COTL1, PAPPA, CAMK2N1, GASK1B, CCN1, RPUSD1, CCN2, IER5L, L1CAM, ANKRD1, PPP1R12C, ARRB2, ZFP36L2, LMF2, HSPB1, CA12, NME1, LMAN1, MYO6, MAPK12, SH3BP2, NCOA7, SMIM14, AHI1, IRS2, TBC1D5, MUC5B, ADGRL1, ITGA3, RAB3B, ARFGEF3, IFITM2, COL6A2, TENT5A, FGB, CXCL1, AHCYL2, GTF2I, SPARC, CRIP2, RBM47, BCL2L11, SGK1, TM4SF4, RAB27B, MYL12A, LGALS1, BRWD3, CD14, FGD6, SLC51B, CACNA2D1, MUC5AC, IGFBP1, TRAPPC6A, TUBA4A, ITGA5, ATP9A, MED15, AXIN2, LRBA, SPX, CD99L2, CCL20, AXL, EPS8, GPX1, LAMC2, ARHGAP18, MYO18A, JOSD2, COL1A1, MYADM, PFKFB3, SH3PXD2A, CYP24A1, SERPINE2, SERINC5, USP34, FMNL2, POLR2C, DOK4, PDE3A, SLC27A4, ALYREF, MED13L, FGFR4, IRAK2, DENND11, PTGS2, CSGALNACT1, ATOX1, LONRF2, STEAP2, NT5DC3, PPDPF, FSTL3, PLCB3, MANSC1, CTSC, PCSK6, DUSP16, PXN, ROBO1, CEBPD, ARHGEF12, BOD1L1, MT2A, HIF1A, TP53I3, PPP1R13L, ATP2B1, HNF1A, CEACAM1, IGFBP7, TAGLN, FBXW2, USP53, INHBB, TMSB10, COL4A1, GDF15, HPGD, PROS1, SRF, MYH9, KIF1C, TAF15, TACC2, SMTN, SLC45A4, IQGAP2, CELSR1, UNC5D, FAS, CPLX2, JAK2, SUSD2, ITIH2, ADAMTS10, TOMM34, C11orf68, TPM1, SBDS, ZBED6, WDR1, RNF43, LANCL1, CNKSR2, PIK3C2A, PFKP, EFEMP1, KRT19, CAMK2D, CA11, MAP7D1, ADD3, MFHAS1, IGFN1, FLRT3, HSD17B6, DNAJC13, BICDL1, S100P, HERC4, MMD, LCP1, KLF6, CCNE1, GPRC5A, LRRC8A, VCAN, GUK1, RBM14, HLA-B, HSPA1A, TBC1D14, RALGAPA2, COL4A2, LIMD2, CD81, RRM2, IFFO2, OSGIN2, BOP1, MAP3K8, NPTX1, RPS6KA4, TRIM31, SPDEF, JAG2, SEMA3B, VCL, NTRK3, TNFRSF21, BMAL2, HECTD1, SORT1, TNS2, POC1B, FBXO32, MZT2A, NRIP1, DNAJC12, PTGES, PDE4D, TFPI, C3, MYL9, AQP3, PPFIBP2, PCM1, PPP1R14A, NUTF2, GBP1, COPS9, RECQL4, GADD45B, MYO10, MYO15B, HAVCR1, ITGB4, PODXL2, ARSL, ARPC2, H2AX, RNF141, SCARA5, TTC28, HLA-C, NIPAL4, MYRF, FOXQ1, SLC7A7, CXXC5, CEP131, LLGL2, PATJ, NTS, HS2ST1, ACTN1, SHROOM3, ANXA13, CNN2, LMNA, KCNJ2, MFSD12, EHBP1, PODXL, PDK4, CDKN1B, TMEM43, PPIF, VAMP3, EMP3, TRIB3, PLD5, SAMD11, ELF3, CACNA1D, TNFSF15, HIPK2, PEAR1, HIP1, CYB5A, KRT7, HLA-A, FLNB, EP300, PPP1R15A, MELTF, HILPDA, PTPRU, USP9X, LPAR1, ARPC4, RNF213, GRB14, HHIPL2, FOSL1, FAM8A1, ACKR3, CLTCL1, BET1, THBS1, CYP4F12, IER5, RIN1, CDH17, PLEKHH2, EMD, FNDC3A, NOTCH3, ACTG1, PSD3, IL1R1, UTRN, MID1, GPCPD1, GALC, CITED4, CAV1, IFNGR1, FGA, TUBB6, NLRP1, ADISSP, RHOV, EFR3B, KRT80, SEMA3A, TGFB2, CDKN1A, PLEK2, TESC, PRSS23, LMTK3, ADM, ACTA2, ACBD5, CYB5B, LMCD1, PTBP3, RSU1, CYP2S1, ST3GAL1, KITLG, FRMD6, FERMT2, BMP4, AKR1C1, TGFBR2, BIRC3, LAMA3, CDH4, PHLDA2, PATL1, RNF19A, PIM1, PLXNB1, EPHB2, FABP5, DPYSL5, HSPB8, PTPN12, C1R, SLC39A13, SPHK1, MCU, ASPM, HGD, RAB26, CALD1, HEG1, PLXND1, NR4A1, CNTNAP3, BCAR1, H6PD, LBP, GADD45A, ATM, CHP1, ATP1B1, KCNMA1, SLC29A4, CREG1, TNFAIP2, DUS1L, HES1, KSR1, FSCN1, RND3, BAX, DDX3Y, LGSN, CSRP1, RPS6KA3, TNFSF9, CELSR2, BOK, CCBE1, PHLDA3, ZNF24

Column: 12885_2019_6217_MOESM5_ESM.xlsx-AshG9avsAshLuc_DEG-Associated_Gene_Name
Genes (829): CDA, ERBB3, FBLIM1, SEMA3B, CUX1, CENPT, ST6GAL2, ZC3H12A, SLC22A23, MFSD6, SAMD11, PPP1R15A, UBALD1, CDKN1B, EPS8L2, ANGPTL4, TMEM144, EIF6, MED13L, CTSC, TFPI, SMAD7, CXCL5, TSPAN2, ST8SIA4, DUSP14, FAM107B, TMEM43, SELENOW, TPM2, DSTN, CEACAM6, LGR4, RNF213, TMEM37, BDP1, KSR1, FA2H, PKDCC, H1-0, IGFBP7, ARPC2, HNF4A, KRT19, RAB27B, CA12, CD70, ANXA4, CSGALNACT1, TNFAIP3, TM4SF20, ATP2B1, ACBD5, PTBP3, TUBB2A, CXXC5, SERPINA6, ABCA7, GPD2, BCAR3, CYB5A, AFAP1, UNC13A, CD38, SYNE2, RBM14, PDE4B, DRD1, AHI1, DMXL2, NCOA7, CACNA1D, PLA2G4A, KRT7, MAP3K20, MUC5AC, ABLIM3, LMF2, CITED4, SPDEF, KCNJ16, SH3BP2, LMNA, FGB, RAP1GAP2, VAMP3, NTS, CNTNAP3, NET1, PDE4D, USP34, DOK4, ARPC4, CPD, ZNF532, TLN1, ADAM19, MED15, MUS81, GTF2I, FZD2, THBD, KLF13, ARFGEF2, TFCP2L1, BICC1, WTIP, ARSL, SRF, CAMK2D, SNAP25, CPA4, ATOX1, HLA-A, MAP3K9, UNC5D, CRIP2, NPDC1, CYP3A5, VASP, MTHFD1L, AHCYL2, H2AX, HGD, NOTCH3, C11orf68, CLDN2, GRAMD1B, JAG2, MCAM, GLS, RAB3B, CREG1, S100A10, SUSD2, PAPSS2, THSD7A, CCL20, ASPM, EVA1C, TMEM156, TRUB1, IRF2BP2, PDGFD, TSPAN18, CPS1, GPX2, CYP4F3, FOSB, GASK1B, ASH1L, ITGA5, MAP7D1, TACC2, ATP9A, LMCD1, CLMN, DDIT4, PTGES, DNAJC13, RAC3, ESAM, TGFB1I1, TRAPPC6A, TBC1D5, AMOTL1, LXN, MAPK12, GULP1, MPDZ, ATP6V0E1, CIB1, SLC29A4, RPL36, MCU, PPP1R13L, TJP3, PXN, LRBA, IBTK, S100P, FAS, CHGB, BOK, SLC39A13, RRM2, GPX1, TMTC2, BET1, ATM, SPOCK1, NBEA, ERO1B, ALPK2, MELTF, PATJ, MANSC1, CD274, MMD, NRIP1, KLF5, NCOA3, C1RL, TNFRSF21, ZNF770, UBB, FHL2, CEBPD, DPYSL4, CNTNAP3B, EMP3, CNTN1, DAPK3, FERMT2, PODXL2, WDR1, SH3BGRL3, TNC, ZNF507, SERINC5, SLC45A4, PDE3A, CLTCL1, SLC12A2, FLRT3, ARHGAP18, RHOV, HES1, MGAT5B, AHNAK, STEAP1, BIRC3, HS2ST1, BRWD3, PLEK2, GCLC, SOD2, SDSL, SLC2A1, DHRS3, RAB26, VCL, IGFN1, GSTO1, AKR1C2, MYL6, ALYREF, TNFSF15, PKMYT1, MID1, RAP1GAP, GNAI1, SULT2B1, AKR1C1, EXT1, RAB3D, RPS4Y1, CDKN1A, LRRC8A, SPARC, NPC2, EPS8, ADISSP, TMC5, SLC39A8, B4GALT5, CD82, BKGD, HILPDA, JAK2, SFN, IER5, ASS1, PLEKHH2, DOCK4, NME1, PDK4, FLNA, SPOCD1, AQP3, TRIM31, GLIPR2, AHR, DUS1L, ITGB1BP1, IGFBP1, NFAT5, MYO10, SBDS, SH3PXD2A, ACTG1, RSU1, CACNA2D1, PHKA2, OSGIN2, BMP6, PDE8A, GLUL, PBX1, LMO7, FBXO32, RTL8C, FKBP5, MBP, RBM47, MBTPS2, TGFBI, MZT2A, ITGB4, NLRP1, TM2D2, RNF19A, B3GNT3, FSTL1, FSCN1, KCNMA1, NT5DC3, PPME1, KITLG, LMAN1, ARRB1, CNKSR2, PPP1R14A, SLC27A4, VAV3, INSL4, DKK1, ANKRD1, DSP, MAP4K3, MAST4, CP, LOXL2, ADAMTS10, DCBLD2, RECQL4, GBP1, COL4A2, KIF13B, ZMIZ1, USP9X, FAM8A1, ADGRL1, HSPA1A, CD99L2, FGFR4, PPP1R18, SCRIB, XBP1, FSTL4, FNDC3A, TUFT1, MYL12A, LIMD2, CAVIN3, CAV2, SDC1, PFKFB3, IRS2, CTSS, EPHB2, BCL9L, DENND11, MFSD12, STEAP2, KLF6, HIP1, BOD1L1, LPGAT1, WDR72, BAX, FABP5, PPFIBP2, ABCC3, LAMC2, PEG10, PPDPF, PIM1, ERN1, MT2A, ZNF518A, TRIB3, COPS9, ERCC2, TSKU, CDC42EP3, PLOD2, VGF, KLF2, EYA4, LONRF2, ADD3, GPRIN3, HAVCR1, CAVIN1, PCSK1N, PHLDA3, FMNL2, PTMS, SUCLG2, EXOC6, FGG, NOVA1, NOSIP, NF1, MMP7, TP53I3, MYRF, PTP4A3, MMP2, DHCR24, NAB1, ZYX, ABLIM1, PAXX, GLRX, PACSIN3, GRB14, PLXND1, S100A11, PLD1, MFGE8, ITGA3, COL6A1, L1CAM, MYBL1, LIMS2, COL6A2, HSPA1B, ROBO1, PTPRU, LBP, SLC23A2, PDLIM7, HPGD, SPG11, TBC1D8, CHP1, POLR2C, PLSCR1, HEG1, GLIS3, MYADM, LPAR1, RIN1, THOC6, ARRB2, MYH9, AKR1B15, USH1C, CYP24A1, RASSF9, SCD, CEACAM1, H6PD, PLK2, PRSS23, PPP1R3C, PLXNB1, FSTL3, LPIN2, HBEGF, FCGBP, MFHAS1, LGALS1, RPL22L1, P4HA3, CNN2, CEP131, COTL1, GADD45B, FLNB, CCN1, DUSP4, CA11, PAN2, NAA10, SOCS6, PLCH1, EML4, MIIP, RDH10, DPP8, MEGF9, SELENBP1, HPCAL1, ARHGAP26, DDX21, CCDC85B, ARFGEF3, INHBB, GLRX5, HERC4, CYP2S1, LIMD1, KMT2E, MYO15B, TGFB2, DHRS2, PARD3, PIK3C2A, PPP1R14B, ANPEP, PCM1, SEC24C, GLIPR1, NCR3LG1, TPM1, SMTN, ATP1B1, RNF145, ITIH2, C5, HLA-C, CXCL1, GALC, FOXQ1, NIPAL4, SLC7A7, TM4SF4, PFN1, SPTSSA, ICAM1, NR5A2, CDH17, KRT81, PTPRM, SORT1, IRAK2, ELF3, PCED1B, SPHK1, ABCC4, RPS6KA3, DAPK1, PATL1, ST3GAL1, RNF141, RHOB, THOC2, LANCL1, PEAR1, LCP1, LGSN, EHBP1, HAPLN3, ATF3, IL6ST, GLI1, TRNP1, JMJD1C, HNF1A, CFH, CPEB4, SLC7A2, STARD4, ACTN4, NDUFB9, CPEB2, NOSTRIN, CELSR1, KLHL5, CAV1, CLU, BMAL2, KRT80, FGA, TTC28, PDLIM5, ERMP1, RPUSD1, SHROOM3, CAMK2N1, ACTN1, DNAJC22, LMTK2, ANKEF1, RND3, EHD1, CD81, PLS1, ACTA2, RNF43, NOMO2, VGLL4, TGFBR2, TUBB4B, FGL1, FBXW2, SELENOM, TOMM34, FRMD6, TMEM106B, SCARA5, ALDH1B1, NTRK3, FOSL1, PPP1R12C, SERPINE1, FGD6, TESC, DUSP16, ANXA13, SESTD1, IL1R1, CORO1C, OGFR, RASEF, HHIPL2, RBFOX3, CDH1, PRKAR1B, RARRES1, CD14, EFNA1, CERS5, TAF15, TPM4, TM4SF18, CCN2, CDH4, TP63, PHLDA2, LRRK2, MYL9, IER5L, GUK1, PPIF, EEF1A2, SLPI, TNFAIP2, HECTD1, C1R, TRMT1, ETS2, TUBB, TMSB10, TIMP2, PAPPA, COL1A1, GALNT2, COL5A1, PTGS2, RPL28, IL11, MYO18A, TUBA1A, TENT5A, SERPINE2, JPT1, HR, CCBE1, RHPN2, SPEG, LCN2, CCDC80, SOX2, BDKRB2, PALLD, GADD45A, SPX, TBC1D14, CFL1, EPS8L3, HSPB1, PON3, SLC16A6, RAB37, LLGL2, FNDC3B, EFEMP1, ACKR3, RRAD, STC2, ATE1, PLIN2, SHANK2, BOP1, COL4A1, MAP3K8, DENND4C, ATP5F1D, BCL2L11, PLD5, CXCL3, BICDL1, PFKP, EP300, FIBP, THBS1, HIF1A, HSPB8, CCNE1, THSD4, VIM, HRAS, ECT2, DOCK10, DCDC2, IFFO2, ABCG1, TNFSF9, LMTK3, DNAJC12, ZNRF3, RBL2, CXCL8, FADS3, CDH2, CFD, LBH, BMP4, NPHS1, POC1B, CALD1, DPYSL5, EFR3B, ZNF24, MYO6, PACSIN2, DNAJB4, IFITM2, CSRP1, AGR2, IKBKE, MMP24, ADM, RAB31, AXL, UTRN, FADS1, HLA-B, DRAP1, PODXL, CPLX2, TC2N, JOSD2, CTPS1, RUNX3, ZBED6, GDF15, SLFN5, DGKA, SEMA3A, PCDH9, SLK, EMD, APOH, PCSK6, NDUFAF8, PCSK9, EHF, SH3KBP1, KIF1C, ANXA8L1, TNFRSF12A, BCAR1, RHOBTB1, C3, FDXR, GPCPD1, NT5C2, PTPN12, PLCB3, LAMA3, CYP4F12, ISYNA1, ARHGEF12, SMIM14, PON2, NCS1, RBP4, ETV4, SLC51B, NHERF2, LRP5, RIMKLB, DDX3Y, RPS6KA4, TTC39B, SNTB1, GPRC5A, ZFP36L2, PROS1, TUBB6, ACSL1, CELSR2, TNS2, CYB5B, PDZD8, PSD3, RICTOR, ABCG2, GABRB3, AXIN2, ARSI, PEA15, DENND5B, MTUS1, RALGAPA2, USP53, C4BPA, NPTX1, SGK1, CACNG6, HSD17B6, TUBA4A, CNOT1, HIPK2, C1S, IFNGR1, NKX2-5, SLC35E2B, HHEX, NR4A1, KCNJ2, PPP1R9A, CBX5, TNS3, ITGB3, VCAN, TAGLN, MTRR, IQGAP2, NUTF2, SERPINB1, MUC5B, BMPR1B, DUSP1

Column: 12885_2019_6217_MOESM2_ESM.xlsx-RNAseq_A549_BBIvsA549_DEG-Gene_id
Caption: To validate that STAT3 was a therapeutic target against lung cancer stem cells, HCC8**2**  Additional file 2: Table S2. Differential genes in the BBI608-treated A549 cells analyzed by RNAseq. (XLSX 105 kb)
Genes (927): ASAP2, LLGL2, OAZ1, TFPI, NR4A1, SERPINE2, HMGA1, CD164, UQCC2, FGF2, KIF20A, NNMT, CAPRIN2, MAGEF1, KLF7, CEMIP, ANO6, FAM234A, LENG8, SLC2A1, PPFIBP1, SLC33A2, RUVBL1, SPATA2L, OXSR1, GABRB3, AOPEP, SLC6A6, ADAM17, FAM193B, CTDSP1, TPD52L1, ARL5B, RBM14, MCL1, STC2, UCP2, SRRM2, VEGFA, CUEDC2, IFITM2, CELF1, H4C8, DBP, KIRREL1, CLK1, CENPB, REEP6, GFPT2, CYBC1, MRPL55, SEC16A, WHRN, SCAND1, CLK3, FOSL1, ALDH1A1, RANBP1, RHOBTB1, FLNA, DDIT3, DHRS3, FA2H, PPP1R18, CRKL, NUDT1, DCTPP1, SPR, RBL2, UBC, CELSR1, PPFIA4, IL1RAP, SLCO4A1, CNNM4, STMN1, IER3, HPGD, SMARCB1, FAM219A, PSD3, MED15, ITGB3, PSMA3, C1QTNF6, GARS1, ERI3, COASY, OCRL, ATG9B, KCTD9, PITX1, LRRC45, NOSIP, ANKRD37, TMEM203, ZFP36L1, ALDH3B1, IDS, GPATCH2L, DSP, PABPC1L, PITPNC1, CDC42EP2, CYB5A, COL4A5, SNRPB, CSF1, F3, PCNA, UGCG, GDI1, ORMDL3, DDX5, SPAG9, EIF4A1, C9orf72, GUK1, N4BP3, OPTN, MCM3, PYGL, LAMA3, YWHAG, TMEM132A, UBL4A, PRKAB2, USP22, ZDHHC9, DUSP1, OBSCN, FAM199X, OGA, MYADM, CITED4, PBK, SPEN, PTPA, LTBP4, CCS, HNRNPH1, PPP4R3B, HBEGF, CDCA2, CCND1, FLRT3, INO80C, CXXC5, CCNL1, P4HA1, THSD7A, PPP1R13L, WDR46, ANKZF1, MEGF6, TMEM97, RPL7L1, NSMCE1, GEM, TM4SF4, DDIT4, TRIM27, PSAP, BLOC1S4, CSGALNACT2, RELA, KIFC2, GALNT12, RASSF7, TP53BP2, MET, HEXD, DKK1, AHNAK2, BDNF, NCOA3, PLK1, TNFRSF10B, BAG3, PRCC, PJA2, SLC75A1, CACNG6, ATF3, SCN1B, PSMB3, UBA6, BIRC3, SULT2B1, CCDC137, CYP4F12, UACA, OCEL1, RBM33, RNF114, GBF1, SEC14L1, CYTH1, CINP, RBCK1, YPEL5, ADAM11, HGS, UGT1A1, WDFY1, TKFC, STEAP3, ARAP1, SEC31A, PGRMC2, FGG, GIPR, MICAL2, COA5, EZH1, TIMM10B, TNS1, NDUFB6, MRPL58, FTSJ3, SEC24C, ITGB1, SHMT1, TNS4, EPHA2, AFF4, AKR1C2, CTNNA1, PLK3, ZFYVE19, FCHSD1, NCOA7, PDGFA, ITGB4, SPTSSA, TPBG, CAP1, RIOK3, PRRC1, LAMB3, TACO1, ENGASE, PLEKHG2, RNF5, PRKCA, ZNF287, FOS, MAFK, LDHA, PSMB8, TMEM37, MRPL13, NRBP2, EFTUD2, NEFL, LXN, ITPR3, SLC6A8, HSPA1B, HIPK2, CUTC, PIH1D1, ETV3, DENND5A, C19orf12, NCBP2AS2, CALCOCO1, NHERF2, HSPA5, RUNX1, GPKOW, ASB13, LENG9, EPDR1, SMOC1, ASAP1, ARL2, MAP3K11, CCDC71L, AXL, LRRFIP1, KIFBP, CPLX2, IER5L, UBB, UFM1, CPS1, FOSB, MAGED1, SYNJ2, OGT, RGP1, CRTAC1, PTTG1, EXOSC2, ENO2, LTB, AGFG2, ARHGAP21, RPUSD1, PIMREG, MYO5A, MMP15, LRRC20, SBSN, PSMB6, FGL1, ZFP36, BZW1, EDEM1, REEP4, STC1, PCSK9, NUP58, HMGA2, HMBS, HS6ST1, RAP1GAP2, GBE1, BACE2, ID1, LOX, PRSS23, CCN5, ENTPD7, ITPR1, DSG2, THBD, USH1C, NUSAP1, BICD1, AKR1A1, TANC2, DOT1L, VPS25, WDR45B, IQGAP1, PFDN6, LRP11, PIR, GGT5, SLC2A6, B9D1, MINK1, MACROD1, HMGB3, SLC35F6, KCMF1, ZNF444, HERPUD1, ADAMTS10, TMEM160, KDM6B, HSPA6, MPI, CHD2, PLA2G4A, PPARD, AMIGO2, SCO1, CERS2, PPP2R2A, TP53INP2, SLC25A29, SH3BGRL3, PABPC1, MAP4K4, AEN, BOLA1, TJP3, ERRFI1, GNRH1, SLC16A5, SPINT1, TM4SF20, PDK4, TFRC, PPP1R15B, IGF2R, TSKU, SETD5, YPEL2, TNFRSF12A, DUT, B3GALT6, RPA3, NFAT5, TIGD5, ACBD3, IRF2BP1, THAP7, CLDN12, MRM1, MRPS7, RASSF10, EDA2R, IRGQ, NAB2, AGRN, ISOC2, NTRK3, SRRM1, KIF2C, FGA, PLPP6, ERO1A, CDK1, ALDH7A1, TK1, ACHE, RLIM, ARSL, MYBL2, KLF6, COMMD4, SERTAD2, PLEKHG5, CD14, EID2, GABBR1, GRAMD1B, TMEM106B, CLMP, CSF2, DYNC2I2, G6PD, STARD7, TRIM25, HSPG2, FGB, TNIP2, SMTN, PBX1, NELFE, CTPS1, PLXNB3, HNRNPAB, RPP25, HSPBP1, NDRG1, EVA1C, POLR2A, UBE2T, KANK2, PLCG1, GALK1, LOC102724428, EGR1, LAS1L, SLC9A7, ELF3, IMPA2, NR1D1, MYOF, CEP170, DDX56, EPHX1, NQO1, ATG2A, AKR1B15, PFKFB4, MCRS1, ZBTB25, DEDD2, FRMD6, CEMIP2, RTN4RL2, SACK1H, SPTBN1, EREG, CASC3, IGFBP3, SFRP1, FZD2, HLA-B, TMEM205, VIM, CCNB2, SLC7A2, ZNF207, GPX2, NHERF1, UBE2O, SAMD11, H2BC4, GSDMD, MT2A, CFD, RPP25L, LRWD1, PSMA4, KRT18, ABCC2, TYMP, MRPS34, KLF10, UQCR10, BBC3, TACC2, RDH10, RAB11FIP5, SLC39A8, DNPH1, SERINC1, L1CAM, MRPL4, MINDY2, TMEM158, ITGA5, PLOD2, FEM1B, FTH1, IFT20, ERN1, BAIAP3, B4GAT1, SDHAF1, AKAP12, BAZ2A, CSK, ELL2, ZEB2, ATP13A3, LBP, CENPV, AAAS, ALDH3A1, SNAP25, TRPM4, CCNB1, NMRAL1, TST, SH3KBP1, LETM1, MBD6, PFKP, MAT2A, PRPF31, CDC20, SLC16A13, UPP1, ANGPTL4, FBXO2, DUSP8, MAPK6, GNA13, MSRB1, BRD4, SLC25A37, CCND3, CLDN2, H2BC21, LMAN1, RBM23, AGR2, ZMIZ2, SMAD3, WWC1, KIF18B, ANKRD11, BCL6, HSP90AA1, DNAJB1, NTHL1, H1-0, ADM, BNIP3L, TUG1, VWA1, PFKFB3, GTPBP1, ATP2B4, DTYMK, SNAPC5, MXD3, TBL3, COA3, HK2, SEMA4B, PIM1, ST3GAL1, AKR1B10, RAB8B, CHML, ITPRIP, NPTX1, MCM7, NUDT4, HPS6, GADD45B, HR, ALOX15, UBR5, H2BC18, GNG11, HSPH1, TNFAIP3, H1-2, MRPL2, SMG1, AKR1C3, HSPA8, SDSL, CEP170B, FAM53C, SEMA6B, HMGCS1, VPS13C, CYP24A1, TSC22D3, ETFB, AHNAK, OSMR, DYNC1H1, P3H3, DUSP5, SLC27A2, MBOAT2, SMAD6, CREB3L2, IL15, KMT2A, APLP2, LGR4, SOX4, PODXL, LACTB2, MMAB, FARSA, KCNMA1, TIMM10, ALDH1B1, MSI2, COL5A1, TMEM131, AURKA, H2AX, CCL2, SEPHS2, MMP7, NEDD9, AKAP17A, SPTAN1, MKKS, SMS, TRIM47, MAPK8IP3, SMARCD3, MEPCE, OXLD1, MLXIPL, TM7SF2, SDC4, CBR1, RECQL5, TREM1, KMT2C, INSIG1, DCUN1D3, FLAD1, IGFN1, MRPL24, DYNC1LI2, FBXO17, LRP3, SERTAD1, ERAL1, MRTO4, TNFSF9, KLC1, CSNK1E, GOPC, CLMN, RELT, TRIO, NUFIP2, ZNF480, ARHGAP5, TRUB2, PER1, SERPINE1, TRAPPC6A, MVP, AMPD3, MAP1LC3B, PDK1, PIM3, CDC42BPB, CREB1, MAP2K6, PORCN, HILPDA, SLC20A1, IRS1, VPS13A, RUVBL2, YDJC, CREBRF, ARGLU1, KHDC4, MNMIP1, APP, FAM13A, DDX39B, BIRC5, TRAFD1, HECTD4, USP36, CSRNP1, EPAS1, CSNK1A1, WASF2, OSER1, DCBLD1, PAG1, DNAJC12, LYST, ITGA2, CALU, MPRIP, PATL1, PLXNA3, GPRC5A, PEA15, MRPL14, NR1H2, LMNTD2, SPOCD1, CDCP1, AADAC, HGD, UBXN7, PPTC7, RFXANK, ARFGEF3, NME1, WSB2, ARF6, WDR18, DUSP10, TMEM151A, HAPSTR1, P4HA2, FLNB, PADI3, MTUS1, GRB10, H2AC6, HAS3, UBR4, KYNU, ATP5MC1, DUSP23, RYBP, PRRC2C, GLIS2, PPP2R2C, GRWD1, MRPS23, LOXL2, ISCA1, COG3, ANXA13, KDM3A, KIF22, CXCL8, INSL4, RRAD, SEC24A, NDUFS3, SFXN3, CCDC106, ERH, MRNIP, PAM, LRP1, ISCA2, TRIM16, SPARC, DENND4C, ST3GAL5, PNRC2, RPUSD3, MYO9B, ZBTB43, LRRC8A, PCF11, MXD1, SOX9, NFKBIZ, PGD, NPEPPS, GNE, DNAJB2, VAMP2, PPP2R5B, PHLDB2, ROGDI, ATOH8, LAMC2, SLC5A3, CDC42EP4, PPP1R15A, ALDH2, POP4, RHOV, TRNP1, CXCL3, BRD2, SMO, SERINC2, WSB1, FCGBP, GOLGA4, KCTD7, TMEM187, HNRNPL, CORO6, ST3GAL2, NR1H3, NRIP3, MNT, MPDU1, RHOBTB2, PARD3, IFITM3, FGD6, BHLHE40, ATXN2L, AKAP13, NKTR, PDLIM5, ODC1, DOK4, MYEOV, COL7A1, COQ9, PPFIA3, AURKB, CAPN12, KIF5B, TIPARP, GADD45A, AKR1C1, PLAUR, PXN, TNFAIP2, KAZALD1, CIB1, NR2F6, PHF1, SPOCK1, MIDEAS, AGO2, NAV2, UBAP1, PLEKHA8, TACC3, RARRES1, ABTB2, VGF, MRPS26, TYSND1, TOR1A, BABAM2, USP34, KDM5C, JMJD6, GAPDH, ASB1, SPSB2, MTPN, CD109, HMMR, PDHB, JCAD, DDX17, KDM2A, TNFRSF10D, FNBP1L, TRIP6, PLEC, PA2G4, PHF23, FADS2, TMBIM1, SAMD4B, LAMA5, MRFAP1L1, TIMM23, DCXR, RHBDF1, HSPA1A, CDC42SE1, SLC66A2, NPC1, JUNB, PCED1B, BICC1, SLPI, FEM1C, IFT43, DST, LAMC1, ZNF185, TP53INP1, COL4A6, KLHL21, CIDEC, TSC22D2, QSOX1, AIFM1, ZNF672, NFIL3, RFFL, EHD1, GSE1, NAA60, ZNF592, CSNK2A1, RND3, GABRA5, SLC2A3, STX1A, ITPRID2, KDM7A, JUN
